Source: Rummagene, which extracts columns of genes from supplementary tables. Genes are given as human symbols even where the study used another organism, and not in the table's order.

Genes (26): ALK, APBB2, ARPP21, ATRX, CACNA1A, CACNG3, CLDN14, CLIP2, CNTNAP2, CSMD3, FEZ1, FGF14, FLT1, GPR155, GRIA3, GRK5, JAKMIP1, KLK6, LINGO2, LRFN5, PCDH19, RABGAP1L, RBFOX1, ROBO2, SEMA5A, SHANK2
Column: main.nxml--Gene_symbol
Caption: Ensemble Genome Browser; (iii) gene-disease association: GenAtlas database; and (iv) expression datasets: NCBI/GEO database. **Table 1**  Description of PR-genes (polypurine nucleotides, n≥200) associated with neurological disorders, PR sequences and its coordinates in human genome. PR: Purine repeatStartRABGAP1LALKGPR155ROBO2ARPP2135649333APBB2JAKMIP1SEMA5AOFCC1CLIP2CNTNAP2CSMD3LINGO2GRK5SHANK2FEZ1FLT1FGF14LRFN5CACNG3RBFOX1CACNA1AKLK6CLDN14ATRXPCDH19GRIA3

Paper: PMC4589756
